Paper: PMC8675640
Source: Rummagene, which extracts columns of genes from supplementary tables. Genes are given as human symbols even where the study used another organism, and not in the table's order.

Column: DataSheet1.docx-3-ID_NAME
Caption: Click here for additional data file
Genes (14): SLC39A1 SLC39A10 SLC39A11 SLC39A12 SLC39A13 SLC39A14 SLC39A2 SLC39A3 SLC39A4 SLC39A5 SLC39A6 SLC39A7 SLC39A8 SLC39A9

Column: DataSheet1.docx-4-STRING
Caption: Click here for additional data file
Genes (40): AKR1D1 ARFIP1 CBR4 CYBRD1 CYP11B1 CYP11B2 CYP17A1 CYP19A1 CYP1A1 CYP1B1 CYP3A4 CYP3A5 HAMP HEPH HSD17B1 HSD17B12 HSD17B3 HSD17B6 HSD17B7 HSD17B8 HSD3B1 HSD3B2 MCAT OXSM PTPRN SLC11A2 SLC30A1 SLC30A10 SLC30A2 SLC30A4 SLC30A5 SLC30A6 SLC30A7 SLC30A9 SLC40A1 SRD5A1 SRD5A2 SRD5A3 SULT1E1 TFRC

Column: DataSheet1.docx-4-GeneMain
Caption: Click here for additional data file
Genes (19): AGK APOOL BSCL2 C1GALT1C1 CYSTM1 FAM241A FAM241B KCNAB1 KCNAB2 METTL16 MISO1 PGAP4 POM121C SPINT2 SPN SPP1 SYAP1 SYNGR3 VKORC1L1

Column: DataSheet1.docx-4-Union
Caption: Click here for additional data file
Genes (59): AGK AKR1D1 APOOL ARFIP1 BSCL2 C1GALT1C1 CBR4 CYBRD1 CYP11B1 CYP11B2 CYP17A1 CYP19A1 CYP1A1 CYP1B1 CYP3A4 CYP3A5 CYSTM1 FAM241A FAM241B HAMP HEPH HSD17B1 HSD17B12 HSD17B3 HSD17B6 HSD17B7 HSD17B8 HSD3B1 HSD3B2 KCNAB1 KCNAB2 MCAT METTL16 MISO1 OXSM PGAP4 POM121C PTPRN SLC11A2 SLC30A1 SLC30A10 SLC30A2 SLC30A4 SLC30A5 SLC30A6 SLC30A7 SLC30A9 SLC40A1 SPINT2 SPN SPP1 SRD5A1 SRD5A2 SRD5A3 SULT1E1 SYAP1 SYNGR3 TFRC VKORC1L1

Column: DataSheet1.docx-4-Intersection
Caption: Click here for additional data file
Genes (9): SLC39A1 SLC39A10 SLC39A11 SLC39A12 SLC39A13 SLC39A14 SLC39A2 SLC39A3 SLC39A4

Column: fgene-12-757582.nxml--Gene
Caption: NCI-60 cancer cell line and the drug activity of 263 antitumor drugs (Figure 8; **Table 2**)  Relationship between SLC39A family gene expression and drug sensitivity based on the NCI-60 cell lineSLC39A13SLC39A4SLC39A8SLC39A10SLC39A7SLC39A1SLC39A14SLC39A6SLC39A12SLC39A5SLC39A3SLC39A2
Genes (12): SLC39A1 SLC39A10 SLC39A12 SLC39A13 SLC39A14 SLC39A2 SLC39A3 SLC39A4 SLC39A5 SLC39A6 SLC39A7 SLC39A8
